Paper: PMC7799217
Gene lists read by software from the paper's tables and supplementary files (Rummagene). Names were converted to human gene symbols, whatever the organism studied; row order is not kept.

Column: Table_S1-Prior_information_bbaa327.xlsx-LigRec-Ligand
Genes (702): FAT4, LCN1, HGF, IFNA4, ANGPT1, VEGFD, INSL5, FGF17, COL1A2, NID2, CALM3, THBS1, IL20, LAMA3, NMU, DLL3, FBLN1, PODXL, COL4A6, IL34, APOD, IL23A, LRPAP1, GNAI2, AMELX, IFNL2, PDYN, IFNL1, LGALS3BP, CD40LG, C6orf15, PRSS23, IL18, CCL28, ULBP2, RLN3, ANGPTL2, C1QTNF5, IGF1, HCRT, GSTP1, ADAM10, UCN3, GAS6, FGA, TGFB3, JAG2, F7, COL4A3, FGF20, PMCH, BMP8B, GDF7, BMP3, MMP2, THBS2, GNRH2, CALCB, SLIT3, RTN4, CD14, IL38, PTDSS1, RSPO3, MMP7, FGF16, SFTPA2, ADAM12, FGF18, CFH, IFNW1, PROK2, CCL18, TNFSF8, COL9A3, CD70, SAA1, GDF2, EFNA5, LAMB2, PDAP1, WNT2, RARRES2, IAPP, IFNA10, OBP2A, ALOX5AP, APOB, PDGFA, PDGFD, NTN1, LTB, CCL11, IHH, EDA, S100A9, CXCL2, IL9, SPON2, LIPH, ARF1, LTA, FGF21, TNFSF18, LTBP1, DLK2, FGF9, ADCYAP1, ACE, RIMS2, CXCL6, NTN3, SEMA6D, CSF1, UBA52, NRTN, CNTN2, EBI3, PODXL2, COL6A3, ANOS1, HLA-G, IL1A, HSPG2, IL17F, DCN, PTGS2, BST1, CCL16, L1CAM, EGFL8, FGL1, ADM2, CSF3, AMH, F2, DUSP18, PON2, NTF3, AHSG, PDX1, COL1A1, LTBP3, TGFB1, WNT5A, FGF14, IL16, NID1, PRLH, EDN3, NPPC, PGF, EFEMP2, ADAM28, CORT, VEGFC, MFAP5, NLGN2, EDIL3, NTNG2, IL2, HSP90B1, MLN, EPGN, AZGP1, CD34, EDN2, SERPING1, PNOC, HP, TF, FGF1, SERPINE2, PLAU, CCL25, DEFB4A, COL18A1, PRND, XCL1, KLK3, IL1RN, SEMA5A, PTMA, DEFB103A, FGF11, SORBS1, IGFBP4, SEMA4G, TIMP3, RGMB, FBLN2, COL9A1, LCN2, APOE, COL4A2, INS, SEMA3F, WNT1, MUC7, GNRH1, B2M, COL3A1, NCAN, GDF5, VCAN, LTF, NLGN1, SEMA3C, WNT7B, AREG, MMP1, PSPN, PROC, BMP10, LPL, NXPH1, CDH1, OSTN, TFPI, HDC, IL22, LACRT, APOC3, FGB, SFTPD, TCN2, CHAD, IGFL3, YARS1, GREM1, COL4A1, SPINT1, SOST, IL27, CCN2, NTS, SEMA4C, DKK2, TNFSF14, GALP, ADAM17, BMP2, CCL2, PPY, ARTN, IFNA17, IFNA6, PAPLN, C5, ANGPTL3, PROK1, NDP, GAL, MBL2, TNC, C1QA, INHBA, NPVF, PIGF, NXPH3, GRP, FGF7, IFNG, CRP, CRH, COL8A1, CCL23, ASIP, BMP5, GDF6, P4HB, ICAM2, MMP13, IL5, WNT16, CSHL1, QRFP, ANGPT4, CCL21, CCL24, IGFL2, PKM, EFNA2, NAMPT, ORM1, COL4A4, RPH3A, AGRP, PYY, CSF2, NMB, ALB, PSEN1, SCGB1A1, TGM2, EFNB1, TNFSF13B, FGF3, MIA, INHBB, IL21, TAC4, SERPINA7, LAMC3, MFNG, SEMA3E, NMS, TRH, WNT11, OLFM2, NPPB, EFNB3, HRAS, AGT, NPFF, SEMA7A, IFNA1, CNTF, COL2A1, FGF6, IGFL1, CXCL16, SLPI, KITLG, C4A, TIMP1, NGF, CD24, SCGB3A2, DEFB103B, DLL4, DEFB1, OMG, AGRN, ICAM3, SYTL3, PDGFB, TNF, IL3, SEMA3D, CALCA, FARP2, SHBG, SPINK1, WNT3A, RSPO1, COL5A1, RELN, CCL13, SERPINA1, IL6, CXCL10, CSH1, QDPR, RGMA, TNFSF15, ADIPOQ, WNT4, IFNA16, PLAT, UCN, RSPO2, LY86, NPPA, CCL20, MADCAM1, FGF4, GZMB, HLA-E, IGF2, CCL15, FASLG, CCL22, CCL4, LAMC2, VWF, COL5A3, APLN, INHA, GAD1, IL25, CALR, CCL26, UTS2, PCSK9, TNFSF12, IL17A, SEMA3A, F9, RBP3, CTHRC1, PF4, GDF9, TNFSF4, BMP7, LPA, FCN2, CUBN, RLN1, SEMA6A, PROS1, NRG4, GNB3, C1QB, LIPC, COL6A2, PLA2G10, SLIT2, ITIH2, TAC1, SERPINE1, CGN, WNT7A, IFNA14, CXCL8, SEMA4A, EFNB2, TSHB, REN, NXPH2, VASP, IL4, CXCL1, F13A1, IFNA8, FST, CGB8, WNT3, CCL19, LIN7C, MELTF, GHRL, NPS, TNFSF9, GH2, HLA-B, LHB, NTN4, IFNB1, NUCB2, EPO, FGF2, ADAM9, COL14A1, EFNA1, PRL, SCGB3A1, HRG, BGN, LEFTY2, PLTP, PPBP, C1QTNF1, TAC3, RSPO4, LAMA4, GPI, ANXA1, DLK1, CCL1, IL17B, F8, ITGB3BP, CNTN4, CCL14, GAST, CCK, MYOC, FGF13, HMGB1, CXCL12, F10, MSTN, SFTPA1, HAS2, SHANK1, PIP, SPP1, CP, APP, LIF, RPS19, KNG1, CELA3B, SHH, VCAM1, IL1B, CALM2, DKK1, COL7A1, CLEC11A, TNFSF13, TIMP2, FGF12, COL11A1, COLQ, SEMA4D, GIP, DLL1, GUCA2A, NLGN3, IL31, LAMB3, VIP, RLN2, FBN1, ICAM1, GH1, HHIPL2, GDF10, TG, INHBE, OLAH, IL12A, CEL, SFRP1, SEMA3B, THPO, NTF4, ZP3, LYPD3, IFNL3, A2M, OSM, DSCAM, C4BPA, SCT, RIMS1, CAMP, CXCL5, FGF8, COL5A2, IL7, NTNG1, IL15, FGF19, C4B, AMELY, PTH, IBSP, IL13, FN1, NPY, DEFB4B, PENK, CCL5, TNFSF11, UTS2B, COL4A5, PLG, KRTAP4-12, OXT, FGF23, ADM, BMP15, SERPINC1, PSAP, LAMA2, SEMA4F, CCL3L3, ANGPT2, GCG, EGF, IL19, CLEC3A, COL6A1, CX3CL1, BMP6, NRG3, GHRH, BCAN, SST, NPW, ZG16B, CPAMD8, ECM1, IFNA2, EREG, CCL7, UCN2, GPC3, RAET1E, IFNA7, NRG2, BTLA, DHH, VEGFA, MST1, PTHLH, TGFB2, EFNA3, MATN1, EFEMP1, HLA-A, IL26, SEMA3G, GNAS, MEPE, AVP, ICAM4, FIRRM, PDGFC, AFDN, IL12B, HEBP1, FGF5, BDNF, NPNT, PTH2, FLT3LG, IL10, INSL3, IL24, LAMB1, COL9A2, IFNA5, CCL8, SLIT1, RBP4, MMP9, F12, CXCL9, JAG1, FSHB, LEP, SELPLG, LAMA5, TNFSF10, GDF11, LAMA1, CRIPTO, BMP4, GPHA2, S100A8, LRP1B, CXCL13, INHBC, CXCL11, ANGPTL1, XCL2, EFNA4, CSH2, VIM, ADAM23, FGF22, TSLP, AANAT, CCL17, HLA-C, VTN, LYZ, EDN1, NRG1, NODAL, RNASE2, MDK, CLCF1, HSPA1A, CCN1, CFAP276, PTN, IFNA21, ADAM2, TGFA, SEMA4B, IFNA13, CCL27, KISS1, ADAM15, MFGE8, CCL3L1, POMC, ICAM5, TCTN1, BTC, HBEGF, MFAP2, LAMC1, FGF10, GDNF, VEGFB, FGG, IL11, ANGPTL4, CXCL3, CTF1, F11, NCAM1, LY6G5C, CD55, MMP12, CGA, CALM1, NPB, MUC2, TPH1, CCL3, CD5L, GUCA2B, PI3, HSP90AA1, C3

Column: Table_S1-Prior_information_bbaa327.xlsx-LigRec-Receptor
Genes (690): NRSN1, PTH1R, FCGR1A, S1PR5, CR1, PLXNA4, CCRL2, CCR10, NPY1R, EDNRB, PVR, EDA2R, CDH10, FLT1, NECTIN1, IL7R, PGRMC1, MGRN1, GALR3, INSR, TNFRSF18, CXCR6, P2RY14, IL2RG, ACVR2B, HLA-F, TIE1, ITGA11, TRAF2, VIPR1, LRP2, TRPC5, TBXA2R, GPC4, EPHA8, UNC5A, C5AR1, FAS, NCSTN, ITGAX, SCTR, IL1R2, GP1BB, NPR3, APLNR, CLEC10A, ERG28, FZD6, GABBR2, AQP6, CDH2, VLDLR, MC1R, DDR1, LAMP1, IL9R, COL13A1, NMBR, KCNN4, TMEM222, CSF1R, EGFR, ITGAD, ITGA1, FSHR, GRM5, GLP2R, IL21R, LPAR3, S1PR1, MYLK2, ITGA5, NPBWR1, CD47, LPAR4, CATSPER1, EPHB2, ABCA1, ADCY1, CCR8, LRP5, LY6G6C, NRXN3, KIR2DS4, LYVE1, CRLF1, PRLHR, BMPR2, SLC16A4, HRH1, SORCS3, F2RL1, NOTCH2, SCN4A, MC3R, P2RY12, KCNQ1, RXFP1, GFRA4, GRIN2D, IL13RA1, ACKR5, NTRK3, TRAF3, UTS2R, CXCR1, FGFR2, GP9, KLRG1, CNR1, FGFR1, FZD8, CD180, BMPR1B, KCNJ15, GPC5, ADCY7, HTR7, GPR39, ST14, NOTCH1, TGFBR2, ITGB4, NT5E, CD46, IL1RAP, FZD3, PLXNA3, TNFRSF10B, TACR1, APLP2, CXCR2, TNFRSF19, HCRTR1, FZD5, RXFP2, P2RX7, FZD1, RET, SSTR2, CDH5, GLP1R, CD44, RPSA, COL17A1, LSR, CXCR4, PTH2R, FGFR4, PTPRZ1, IL17RC, SSTR4, EPHA4, TNFRSF4, CCR6, HTR1B, TACR2, NPR1, ROBO4, HTR1D, TLR7, TLR9, ORAI2, FCER1A, PLXNA2, CHRM1, MET, ITGB3, SCARB1, OGFR, IL2RA, CLEC2B, TLR1, GFRA3, SIRPA, TNFRSF14, CAV1, IL15RA, ITGA8, KDR, SDC2, SLC18A2, CACHD1, TLR2, CRHR2, XCR1, RXFP3, IL12RB1, CD177, ESAM, SCN10A, CRHR1, PRLR, SLC40A1, KREMEN2, KIR2DL1, KCND2, CNTFR, NPTN, CCR2, BCAM, CD5, AVPR1B, ERBB3, PLGRKT, GRIN2C, MRC2, TRPC3, KIDINS220, NTRK1, CD40, CD109, MC5R, SLC16A2, LGR4, PTPRG, IGF2R, LILRB2, TNFRSF13C, UNC5D, CD4, CELSR1, FLT3, SLC17A7, MPL, SLC5A11, TNFRSF10A, ITGB7, PROKR2, BMPR1A, PDE1B, ATRN, PDGFRB, VANGL1, TRHR, MC4R, IFITM1, CHRNA4, NPBWR2, TSHR, ADGRG1, IFNAR1, KCND1, ADRB2, RXFP4, GHRHR, CLDN2, NGFR, ITGB1, DRD2, ENG, ACVR1, BRS3, CALCR, NECTIN4, EPHB4, ACKR2, ROR2, TNFRSF9, SMO, NRCAM, ITGA2, PLA2R1, UNC5C, NPY5R, TLR4, CD1A, IFNGR2, IL22RA1, IL10RA, SLC44A5, LRRC4C, GPC1, SLC9C2, ITGB8, FPR3, ADORA2B, SELP, GPR37L1, TNFRSF10C, SSTR1, CD27, HTR2A, FZD7, DCC, ACVR2A, CD74, KLRC2, KLB, ADGRB2, ADGRE2, NTSR2, AVPR1A, SCN8A, LRRC4, CHRM3, CD9, MARCO, TEK, S1PR3, CLEC4M, CANX, CD36, GPR75, PTPRB, RAMP2, GJB2, TYROBP, MOG, DCBLD2, IFNGR1, LGR5, PTPRA, IL20RA, GUCY2C, PLXNA1, PLXNB1, TNFRSF11A, RAMP1, GPR151, ACKR4, ZNRF3, IL31RA, GHSR, RAMP3, F2RL3, RYK, NRP1, KIR2DL3, ROBO3, GRM4, LINGO1, SDC3, F11R, ITGAM, ADIPOR2, EDNRA, FGFR3, ADGRL2, MRGPRX1, ROBO2, KIR3DL2, ART1, MERTK, IL2RB, IL10RB, ACVR1C, HRH2, TYRO3, PTGDR2, GCGR, NOTCH3, KLRC1, PLXNB3, KIT, ITGAE, ITGA9, ASGR1, AQP1, ADORA1, CNTN1, MIP, CCKAR, TMPRSS6, IL12RB2, NRP2, EPHA1, CD72, SORL1, ROBO1, EPHA6, AGTR2, GUCY2D, MRGPRX2, AVPR2, NTSR1, EPHA5, PDE1A, CCR7, MUSK, NECTIN2, F2RL2, ACVRL1, ADRA2B, OXTR, ALK, DRD4, LEPR, APCDD1, OPRK1, IL1R1, RHBDL2, THBD, NPFFR1, TNFRSF1B, EPHB6, MTNR1A, NECTIN3, OSMR, OCLN, IL22RA2, CSF2RA, LRP6, CDH7, IL27RA, ADGRL1, UNC5B, LRP1, TREM2, RHAG, SELL, FXYD6, MTNR1B, CD63, ACKR1, CALCRL, GP1BA, PTCH2, IL23R, CFTR, HTR5A, OLR1, NPFFR2, MAGED1, DYSF, CMKLR2, VTCN1, CACNA1C, IL36R, SIRPG, KCNQ3, HTR2B, C3AR1, CD82, CD53, TNFRSF17, TFR2, IL6R, GPC2, NPY4R, SCARF1, HFE, CSF3R, CD93, CNTNAP2, ACKR3, TNFRSF11B, TGFBR1, LTBR, F3, PDGFRA, TNFRSF21, EPHA7, CNTNAP1, CD3D, CD81, ITGA10, ITGAV, GHR, SLC37A1, IFNAR2, GP6, CDH6, KCNA3, CCR9, FZD10, GRM1, QRFPR, ADGRL4, NPY2R, MCHR2, KLRK1, DLK2, GALR2, KCNQ5, LPAR2, ITGA7, ITGB6, HHIP, ADCY9, GRPR, IGF1R, ASGR2, ALOX5, EPOR, HRH4, ITGA4, CD1B, CCR5, MFRP, IL17RA, ERBB2, ADCYAP1R1, GPR37, ITGB5, PLPP6, IL3RA, PLD2, LMBR1L, MC2R, LDLR, TNFRSF13B, GPR162, ERBB4, SIRPB1, AMFR, F2R, PLAUR, HMMR, PLSCR4, TLR5, SORT1, BAMBI, PTPRF, PTGIR, RTN4RL1, C5AR2, IL5RA, GRM7, OPRM1, KEL, LGR6, CXCR3, HTR1E, CD79A, PROKR1, FGFRL1, TNFRSF10D, PHEX, DDR2, HTR1F, SLC2A2, EPHA3, ITGB2, TFRC, FZD2, OPRL1, GPIHBP1, FPR2, HTR1A, GFRA2, PGAP6, TGFBR3, NMUR2, NPSR1, GPR135, ROR1, PLXNC1, GALR1, BDKRB2, OR1E1, PTGDR, PTPRD, TMEM67, DCHS1, PECAM1, IL11RA, MCAM, CMKLR1, KIR3DL1, NCR3, TLR6, SELE, SDC1, SCN5A, IL1RAPL1, CD19, KIR2DL4, PLXNB2, NTRK2, AGR2, RTN4R, AGTR1, EPHA2, NOTCH4, SDC4, CXCR5, PTPRM, ITGA3, CD247, OR1G1, FZD4, LILRB1, SLC18A3, OPRD1, CSF2RB, FZD9, TNFRSF25, JMJD6, HTR4, ACVR1B, GIPR, ADCY8, HCRTR2, CD48, NPR2, LPAR1, HTR2C, ASIC3, LRP11, CCR1, STRA6, BEX3, TNFRSF12A, TNFRSF1A, AXL, LIFR, HTR6, KCNJ10, HJV, PROCR, CD3G, ITGAL, IL13RA2, IL20RB, MAS1, BDKRB1, NEO1, AMHR2, MLNR, CCKBR, CLDN4, FLT4, NRXN2, CCR3, LHCGR, CDH19, LY96, ITGA2B, GYPE, GNRHR, FPR1, CDON, IL18R1, MMP24, IL6ST, LRP4, ADIPOR1, EPHB3, DPP4, CD151, MAG, KISS1R, IL4R, PLXND1, PTPRS, LILRA3, GRM3, EPHB1, IL17RB, NRXN1, MCHR1, PDE1C, IFNLR1, IL18RAP, MYLK, IGFLR1, CSPG4, BOC, S1PR4, ITGA6, TACR3, KCNJ4, ADRB3, SSTR3, CCR4, PTCH1, CNGA2, HRH3, ATP6AP2, EDAR, TNFRSF8, KREMEN1, SSTR5, CD28, ATP1A3, TSPAN1, VIPR2, KLRD1, TNFRSF6B, MST1R, ADRA2A, ERAP1, PTPRU, FAP, SLC45A3, NMUR1, CX3CR1, LRP8, GFRA1

Column: Table_S1-Prior_information_bbaa327.xlsx-RecTF-Receptor
Genes (682): TNFRSF17, ADCY7, NGFR, CCRL2, IL1RAP, IL3RA, TRAF2, ITGB6, NECTIN2, MCHR2, APLP2, LDLR, ALK, ITGA2B, KCNJ15, HMMR, CCR3, CXCR2, HCRTR1, FZD6, SSTR2, ADGRE2, DDR1, NRXN2, SLC45A3, FGFR4, ADCY8, EGFR, ADGRL2, VANGL1, PLXND1, AVPR1B, PLA2R1, ACVR1, S1PR4, CACNA1C, CANX, SSTR5, KIDINS220, CNTNAP2, TNFRSF25, AGTR1, MTNR1A, ADGRL4, TIE1, ITGAD, CDH6, PLPP6, ITGA10, CSF3R, ITGB7, LILRB1, CD177, NMUR2, LGR4, TSPAN1, IL12RB1, TGFBR2, PTPRU, HRH2, NPBWR1, TNFRSF11A, LPAR3, P2RX7, IL15RA, ITGAV, MYLK, LSR, ADIPOR1, FZD4, MAGED1, SLC18A2, FLT1, MCHR1, NMUR1, NTSR2, GUCY2D, S1PR5, PTPRA, GCGR, LRRC4C, HCRTR2, OLR1, PLXNA1, PTPRB, KCNQ5, CDH19, FZD2, SDC2, SELP, TYROBP, KIR2DL4, TACR3, GP6, ITGAM, GPC5, HTR2C, TNFRSF21, PLXNA4, TRPC5, CHRM1, GHSR, HTR1B, ROBO4, KLB, MUSK, NRXN1, C3AR1, CXCR4, ITGA8, BMPR2, SDC1, GRPR, DLK2, LAMP1, CHRNA4, AGR2, ENG, IL1R2, IFNAR1, NOTCH3, RET, DPP4, GFRA4, F2RL1, GFRA3, EDA2R, FGFRL1, SLC40A1, FLT3, ITGB3, MAS1, MERTK, SLC17A7, XCR1, LY6G6C, UNC5B, ERG28, ITGA3, LPAR2, ADORA1, NPTN, ITGA9, ATRN, EPHA1, NMBR, S1PR3, KREMEN2, LPAR4, NPFFR1, CLEC4M, PTPRD, PLSCR4, PTPRG, NTRK3, CELSR1, FAS, OR1E1, MGRN1, FLT4, IFITM1, KCNQ3, SMO, DRD4, BAMBI, PECAM1, S1PR1, PDE1C, KDR, LRP5, CD82, FZD1, HTR1E, KREMEN1, EDAR, F2RL2, IL17RC, APCDD1, MC1R, CD81, IL6ST, UTS2R, TGFBR3, COL17A1, LRP6, NPY5R, FZD5, TNFRSF10B, CXCR3, CD19, NOTCH2, LTBR, GP9, ORAI2, PGAP6, SIRPG, KLRC1, PTH2R, PLXNB3, CHRM3, IL1RAPL1, MPL, GNRHR, GIPR, ADGRG1, TNFRSF14, GRIN2C, GRM7, CD48, FGFR3, HTR1F, ITGA2, SLC9C2, NOTCH1, TBXA2R, FSHR, ATP6AP2, VTCN1, GRIN2D, LILRB2, ADGRB2, GALR1, CCKAR, PGRMC1, GPC2, IL10RA, MC4R, TMEM222, HTR2B, ADGRL1, PTCH2, ST14, ALOX5, IL23R, HHIP, ITGA5, FZD7, TNFRSF10A, PTPRS, CD27, CNR1, HRH1, F11R, PDE1A, RYK, IGF2R, TRPC3, CD47, TNFRSF19, NECTIN1, OPRD1, CRHR2, FZD8, LYVE1, ITGB5, GPR37L1, SCTR, PRLHR, CMKLR2, CD9, CSPG4, RAMP2, AXL, CX3CR1, SCARB1, MLNR, ITGB2, CD3D, NCR3, MAG, TNFRSF9, ITGB1, CALCRL, SORT1, KCNA3, ACKR2, NPR2, IL2RA, BMPR1B, ADRA2B, HTR1A, PTGIR, CDH5, UNC5A, RTN4R, HTR2A, IL13RA2, ROR2, RAMP3, IL22RA1, JMJD6, SLC44A5, CLEC10A, KIT, CD28, ROR1, IGF1R, LPAR1, CSF2RB, ACVR2A, EPHB1, IL2RB, ACVR1C, THBD, LRP4, GJB2, ROBO2, NPSR1, KIR3DL1, IFNAR2, IL17RA, GLP2R, TREM2, SDC3, CR1, MC2R, NPY4R, CD1B, EPOR, VIPR1, NEO1, CNTN1, IL7R, IL11RA, PTGDR2, OXTR, PTH1R, ITGB4, SDC4, PLXNA2, RHAG, CAV1, TNFRSF4, PROKR2, CD46, C5AR1, FZD10, TACR2, TNFRSF6B, RTN4RL1, LGR6, GP1BB, LRP8, IL4R, EPHA7, OPRM1, DCHS1, P2RY12, IL9R, TSHR, CXCR1, HTR4, AVPR2, ACVR1B, PROKR1, LIFR, F2R, CLDN4, NTRK2, ITGA7, KCND2, CNGA2, EPHA2, CD72, KCNJ4, SELE, GPR39, PTPRZ1, ITGAL, CD1A, MC5R, IL2RG, IFNGR2, IL13RA1, ZNRF3, PHEX, PLXNB1, GPR151, HFE, FZD3, HJV, CSF2RA, RXFP2, ART1, GYPE, CNTNAP1, LEPR, DDR2, GFRA1, RAMP1, ACVR2B, GABBR2, NPR3, BEX3, IL21R, CCR9, KISS1R, TRAF3, NRXN3, GPR135, TNFRSF13B, GFRA2, LRP11, PLXNA3, PVR, EDNRA, IL20RA, CRHR1, GLP1R, MTNR1B, TNFRSF1A, ADORA2B, F2RL3, NTRK1, LRRC4, LHCGR, BOC, GUCY2C, CCR5, SCN4A, PTGDR, CALCR, PLXNB2, NRP1, LY96, MYLK2, CCKBR, IL20RB, CDH2, PTCH1, ASIC3, SIRPA, ITGA6, NT5E, MIP, GRM4, KLRK1, RXFP1, IL18R1, ERBB4, NRP2, QRFPR, FZD9, GHR, TLR6, MC3R, VLDLR, MCAM, MRC2, TLR1, FPR2, COL13A1, SLC18A3, IL17RB, HTR7, NRCAM, TMPRSS6, IL6R, MST1R, P2RY14, SCN5A, ITGAX, SCN10A, IL12RB2, ITGA1, EPHB2, TNFRSF10D, ADRB2, EPHA3, PLXNC1, KLRG1, PRLR, HTR5A, GPR162, TLR5, TFRC, GPR37, TEK, BMPR1A, ITGA4, TYRO3, DRD2, AMHR2, NTSR1, KIR2DL1, IL27RA, MRGPRX2, CD4, NECTIN4, TNFRSF10C, DCC, ATP1A3, LGR5, TGFBR1, AVPR1A, CD53, OPRL1, CD5, CDON, SLC16A4, FCGR1A, ADRA2A, RXFP3, FCER1A, MOG, CD3G, OSMR, BCAM, LRP2, MMP24, TLR2, HTR1D, MARCO, SSTR3, CD93, TLR4, NPFFR2, PDGFRA, SLC5A11, AQP6, SCN8A, ROBO3, SSTR4, NPY1R, SLC37A1, ITGB8, LINGO1, IL36R, CD63, PTPRM, PLGRKT, OCLN, GALR2, GPIHBP1, FPR1, PLAUR, ADIPOR2, TACR1, HRH4, FGFR2, CCR2, ACVRL1, TMEM67, CD79A, STRA6, CFTR, UNC5D, KEL, TNFRSF12A, CRLF1, CD40, CD109, RXFP4, F3, CCR1, EPHA5, PDE1B, IL18RAP, NECTIN3, LRP1, INSR, EDNRB, TFR2, CD36, SIRPB1, KCNJ10, DCBLD2, SORL1, IFNLR1, IL5RA, SLC16A2, GRM5, RPSA, GRM1, ASGR2, APLNR, PROCR, KIR3DL2, NCSTN, AMFR, ERBB3, CNTFR, TNFRSF11B, CSF1R, AGTR2, SSTR1, IFNGR1, KLRC2, DYSF, EPHB6, FPR3, NPBWR2, ACKR5, GRM3, GP1BA, NOTCH4, TNFRSF8, KCNN4, ITGA11, AQP1, CCR8, ADCY1, ERBB2, CDH7, ESAM, UNC5C, RHBDL2, EPHA6, LMBR1L, FAP, CCR7, ABCA1, SCARF1, HLA-F, HRH3, KLRD1, C5AR2, IL31RA, ADCYAP1R1, CD180, IL1R1, ROBO1, ITGAE, IL10RB, CACHD1, CCR10, EPHB4, TNFRSF1B, HTR6, GALR3, PDGFRB, ERAP1, PLD2, TNFRSF18, SLC2A2, CCR4, CATSPER1, CDH10, ACKR3, KCND1, ADCY9, GPC1, GHRHR, CXCR5, CLEC2B, OGFR, NPY2R, IL22RA2, ACKR4, BDKRB2, NPR1, CD247, BDKRB1, CMKLR1, VIPR2, CLDN2, BRS3, FGFR1, EPHA4, CD74, CD44, SORCS3, CD151, TLR9, EPHA8, IGFLR1, FXYD6, CXCR6, TLR7, MET, PTPRF, TNFRSF13C, OPRK1, TRHR, ASGR1, NRSN1, KIR2DL3, SELL, ADRB3, EPHB3, GPC4, KCNQ1

Column: Table_S1-Prior_information_bbaa327.xlsx-RecTF-TF
Genes (783): ZNF224, NKX2-5, ABL1, SMARCA1, HHEX, PKNOX1, KLF8, BMAL2, YY1, GFI1B, COPS5, TTF2, TAF4, ATM, TCF3, HIF1A, MRTFA, PAX6, GTF2F1, PHOX2A, PITX1, NCOR2, PIAS4, NKX2-1, BCL6, RUNX2, JUN, MTA2, ETV6, BIN1, GATA6, CTCFL, NSD2, USF2, MXD1, GSC, SOX17, E2F4, HEXIM1, HMGA2, NKX2-2, NFYC, BRD7, SKIL, PREB, SMAD4, VEZF1, BATF, TBX5, MEF2B, MTA3, CTNNBIP1, E2F3, IRF6, LRRFIP1, EVX1, LDB1, ING1, RORC, IRF8, FUS, GCM2, YBX1, HEY1, SP3, MYBL1, HOXA5, BRCA2, SRSF1, HOXC10, TRERF1, E2F1, DDX5, EAPP, ELK3, POU1F1, E2F2, ARX, SIN3A, APBB1, LEF1, VDR, FOXP1, NFATC3, NHLH2, SFPQ, THRA, PBX1, MECP2, PAX2, MBD2, ZFP36, ARNT, NR1H2, PPARA, NFKBIA, ATOH1, SPEN, NCOA1, STAT1, POU2AF1, RFX3, SMARCA4, RUVBL1, YEATS4, HOXD1, HBP1, FOS, PURA, GABPA, TFCP2, KLF10, UPF1, GABPB1, TRIM28, NR1H3, SNW1, SETBP1, WT1, PLAGL2, OTX2, BMAL1, BACH1, LMO4, CEBPB, DDB2, BACH2, XRCC6, CTNNB1, MED23, CDX1, NCOA6, TRIP6, FOXO3, IRF9, NR3C2, E2F5, HSF2, ID1, CREB3L4, ATF4, ETS2, MAFB, RELB, ZIC1, EGR4, MDM4, ERF, TFAP4, STAT6, RELA, SIM2, KHDRBS1, KDM2A, POU2F1, KLF2, FOXC1, POU4F1, ELF3, PTTG1, RBL1, MEF2D, TEAD4, THRB, ELK1, MCM5, SREBF2, HOXB4, RFX2, ASCL1, FOXF1, HOXA4, MED15, SP2, NCOR1, RFX5, GATA1, MDM2, EGF, DEDD, PIR, RNF14, ZNF148, SOX4, SLC2A4RG, SOX5, TBX3, DRAP1, CREG1, KLF1, PAX1, SP4, PAX8, TCF19, GTF2B, MED1, NKX3-1, ATF2, COP1, POLR1H, TFDP3, APC, ASXL1, TRPS1, HIC1, GZF1, BDP1, ATRX, SP7, GABPB2, CRX, PAX4, SOX2, SPIB, OTX1, XRCC5, ETV5, NELFB, HEY2, LHX3, SHOX, NFKB2, ILF3, ARID1A, MTA1, GLI3, FOXN1, ZNF76, FOXG1, NFIB, HTATIP2, MYF6, BCL11A, NR4A1, CHD4, MEF2C, NONO, UPF2, NFIX, ATF5, GRHL1, TOP2B, UBP1, SUPT3H, TEAD1, HOXB7, POU3F2, PER2, DDB1, IRF1, ZNF300, DEAF1, KAT2B, GATA5, FOSB, HOXA11, EGR1, SOX11, MAFG, ELF2, BTAF1, TCFL5, TRIM16, PPARD, FOXA2, HOPX, IRF3, CREB5, ZBTB16, IRF2, LIN28A, SIRT3, PRDM2, HR, WDR5, HLF, DNMT3A, MLX, HOXC9, LHX2, KAT5, FOXN4, MAFF, HMG20B, SERTAD1, ING4, ZNF335, HNRNPR, HNRNPD, MYBBP1A, CEBPE, ZNF410, NR0B2, NFKB1, TP53, NEUROD1, EWSR1, TBR1, NPAS2, NR2E3, RBL2, ZBTB2, CTCF, CREBBP, PTF1A, DENND4A, CBFA2T3, SLA2, PITX3, DR1, REST, EP300, FLI1, MEIS2, RFXANK, SNIP1, EGR2, ID3, SIRT2, NRIP1, TLE3, TFCP2L1, HMGA1, SF1, POU5F1, EPAS1, E2F6, DNMT3L, GTF3A, BCL3, JDP2, FOXO4, TWIST1, NR1H4, NFIL3, RARG, LMO2, AIRE, HIF3A, MEN1, NCOA4, SP100, CRTC1, PROX1, CBX8, AHR, KLF9, EGR3, TLE5, DNMT1, GFI1, FOXC2, HDAC2, FUBP1, HOXB13, SSB, CNOT8, PLAG1, NELFCD, ATF7, CEBPD, AR, WWTR1, XPC, ERG, FHL2, ESR1, ZBTB17, EN1, ATF1, DDIT3, STAT4, HOXC6, PCGF2, XBP1, ISL1, SRCAP, BTG2, CNBP, PITX2, GATA2, ZIC2, NKX2-3, TSC22D3, GBX2, PAX5, ESRRG, APEX1, NFATC2, PBX2, ETV3, FOSL2, PDX1, ETS1, SMURF2, KLF4, NPAS3, CREM, DACH1, ZIC3, POU2F3, SNAI2, TAF5, ESR2, RBPJ, RBBP7, LMX1B, ZNF267, PPARGC1A, TCF12, RFXAP, HOXB1, MYOCD, FOXQ1, RORA, TWIST2, ATF6, CDCA7L, E2F7, SATB2, EHMT2, BRCA1, FOXD3, NFRKB, NRL, HNF4G, CTBP1, MSC, SND1, PAX3, KLF5, DLX4, HDAC10, TGIF1, FOXP2, HIRA, SOX10, KLF11, TAL1, SOX9, EBF1, PIAS3, MEF2A, NR1I2, HSF1, NFE2L2, LMO3, STAT3, ING2, ELL, TCF4, ZFP36L1, ATF3, NRF1, SCAND1, TSG101, ETV4, HES1, MAF, TRRAP, TBC1D22A, TBPL1, BMI1, FOXK2, ELF1, SUGP1, EIF2AK2, PHF10, SSX2, SMAD2, HLX, NR2F2, NR5A1, HOXC8, RAD51, FOXH1, KDM4B, HMGN1, ARID1B, DBP, TFAP2A, ERCC2, MTF1, JUNB, NFE2L1, LIMD1, GCM1, GATA3, DMAP1, PHOX2B, NFIC, L3MBTL1, LYL1, KAT6A, HDAC9, NFKBIB, ZNF217, HDAC11, TRIM22, HIPK2, CREB3L1, DEK, SMARCB1, FOXL1, MYB, CBX7, DLX5, TP73, HOXC11, FOXO1, CREB1, BRPF1, ID2, TBX20, TLX1, LHX4, FOXE1, JUND, ONECUT2, IRF7, ONECUT1, SUZ12, NR5A2, GLI2, CIITA, ELK4, SALL4, KLF15, SIRT1, TRIM25, RUNX1T1, ZBTB14, ID4, HIVEP2, NR1D1, SATB1, NR4A2, TCF7, MSX2, KLF13, NFYB, HNF4A, BPTF, ZBTB5, ZNF160, PPARG, NCOA2, RB1, MAFA, FUBP3, MAL, CEBPA, TBX2, STAT5A, ZNF382, CEBPG, ZHX2, HDAC7, ZBTB7A, NF1, SMG6, FOXP3, PDCD11, EAF1, PTMA, PER1, MLLT3, HOXD9, ZMYND11, MXI1, LCOR, ZNF143, POU3F4, CBFB, MEIS1, BHLHE41, GTF2A1, AATF, ETV7, SNAI1, TFAP2B, HLTF, CLOCK, UHRF1, SEC14L2, KLF12, CRABP2, NR4A3, PA2G4, TFEB, NEUROG3, CHD8, CITED2, TIAL1, POU4F2, STAT5B, RUNX3, E4F1, HNF1B, DAXX, KHSRP, HSF4, EHF, GATA4, SMAD7, HNF1A, TRIB3, MAML1, HES6, TRAF6, MAX, ASH1L, FOXF2, TEF, KLF6, POU3F1, HDGF, HEYL, PGR, NR3C1, ZFHX3, TBL1X, HCFC1, SP1, EBF3, FOSL1, FIGLA, FOXL2, IKZF1, TFAP2C, DUX4, ZEB1, NOTCH3, TCF7L2, MYC, NFYA, NFE2, OLIG2, AIP, KLF3, RUNX1, IKBKB, SREBF1, NAB2, RREB1, IRF4, HDAC5, ECD, TFDP1, NFKBIZ, ZNF202, PML, CUX1, MYOD1, SOX6, ZNF383, TAF1, EOMES, CDC5L, TNFAIP3, SHOX2, NR2F6, NUPR1, ETV1, SALL3, HAX1, ZNF24, ZNF350, NCOA3, RBMX, HOXA9, SCD5, CNOT7, TFPT, NR1I3, MZF1, USF1, SPIC, RARA, SPI1, JARID2, STAT2, MLXIPL, FOXJ1, HOXD3, RB1CC1, RXRA, PHB2, SIX1, NFAT5, FOXM1, HOXD13, BRIP1, MAFK, IRF5, TP63, HINFP, VHL, BARX2, KCNIP3, MYCN, HOXC13, MSX1, UTF1, TSC22D1, ZNF423, NFATC1, KLF16, NAB1, EED, UBTF, NPM1, HDAC4, PCBD1, ESRRA, ZEB2, PIAS2, NANOG, CREB3, PIAS1, ELF4, BTF3, KLF14, GTF2I, SKI, HDAC1, TOB1, PHF8, WWP1, SPDEF, CEBPZ, MCM2, ZNF444, NR2C2, POLR1A, PRDM1, MXD4, NFIA, SMAD1, KLF7, ANKRD1, GLIS3, CDX2, EZH2, PLAGL1, E2F8, HOXA1, POU2F2, REL, URI1, TBX21, NR2F1, ARID3A, MYBL2, FOXA3, ENO1, HDAC3, GLI1, SMAD3, RARB, ZNF175, TBP, ESRRB, MAZ, BARD1, DLX3, NR0B1, HMGB2, PRDM14, MYOG, ILF2, FOXA1, HOXA7, SRF, MLLT10, FOXI1, HOXA10, HAND2, PAWR, IFI16, MITF, TP53BP1, PARP1

Column: Table_S1-Prior_information_bbaa327.xlsx-TFTargetGene-AATF
Genes (791): MYCN, JUN, ATF3, RFXAP, KLF9, TBC1D22A, SETBP1, ZMYND11, BHLHE41, NFYA, HIF1A, BACH2, BRPF1, HOXA11, DUX4, KCNIP3, TFCP2L1, RELA, KAT6A, IRF5, NR4A2, IKBKB, TBX2, NCOA2, SSB, UPF1, ZHX2, CRX, ELK3, CHD4, DLX4, IRF9, FOXO4, GTF2B, GTF2F1, HIF3A, LEF1, ARNT, TWIST1, TBX3, PPARG, MED15, HNRNPR, FOXP1, E2F7, ZIC3, IFI16, VHL, LRRFIP1, E2F1, RBPJ, NKX2-3, SMAD4, RFX2, PML, ATF2, NR5A2, TAF5, UPF2, PCGF2, NFIC, RUNX1T1, UBTF, FOXM1, HDAC9, SCAND1, HR, OTX1, PLAG1, TEAD1, FOXI1, REL, BMAL2, CIITA, RAD51, KLF6, SUGP1, HSF4, PHF10, JDP2, NR3C2, POU3F4, FOXO3, PHOX2B, ZBTB14, SOX6, ZNF160, POU4F2, TP53BP1, DAXX, SP4, LIN28A, NEUROD1, PBX1, HOXD1, ETV1, UBP1, PPARA, STAT5B, BTG2, ZNF217, SHOX, SND1, EHF, TBPL1, PROX1, IRF1, NFIL3, NFKBIB, NELFCD, NPAS2, LHX4, TBX21, RFXANK, HOXC6, STAT6, FUBP1, MAFF, TFAP2B, HIRA, KLF4, PHB2, LCOR, YEATS4, REST, TBX20, HOPX, TCF3, HIVEP2, LDB1, ETV7, SALL3, SRY, HDAC2, BATF, NFATC1, DBP, LMX1B, SPI1, HLX, SUPT3H, MAFB, ZIC2, MYB, ATF4, HLF, NFKBIA, FOXH1, NSD2, HDAC10, EBF1, POU2F3, NR1H2, DDB2, TBR1, CREB3, NR4A1, POLR1H, ZFP36L1, KAT5, ING4, MED1, PCBD1, TFDP1, TP73, TEF, ILF2, MAFA, TCFL5, MSC, SMAD7, E2F6, NCOR1, IRF2, HNRNPD, NFKBIZ, HOXA7, HNF1A, ETV6, RUNX2, NKX3-1, DNMT3A, SREBF2, ETV4, HDAC11, GABPB2, GFI1B, NRL, TP53, CREB5, SRF, NCOR2, KAT2B, NHLH2, RARG, EZH2, HMGA2, PPARD, MCM2, IRF8, ESRRB, TRIB3, RUNX3, DACH1, HES6, MITF, HIC1, FOXK2, ASCL1, MZF1, MRTFA, MEF2B, BTAF1, SPIC, RFX1, ARID1B, POU1F1, SP1, AHR, ECD, ARID1A, SMAD1, CTCF, NR5A1, DLX3, ZNF148, FOXA2, ZBTB2, DMAP1, AIRE, HAND2, ONECUT1, URI1, SPEN, XPC, SATB1, L3MBTL1, HNF4A, E2F3, NELFB, XRCC5, SNW1, ENO1, FOXN1, KHDRBS1, TRERF1, GTF2I, KLF10, KLF7, ZIC1, ELF1, MYBBP1A, SPDEF, PRDM2, TBL1X, WDR5, RREB1, KLF2, ZNF383, AR, GATA3, TLE3, RBL1, MAFK, TRIM25, FOXC1, MYOG, SP100, TFPT, E2F8, MAF, MEIS1, MEF2D, AATF, RNF14, FOXN4, IRF3, BRCA1, SSX2, PTTG1, EGR2, ING1, BMAL1, MTA1, TLE5, MXI1, ARX, ZNF350, PAX2, SIX1, ZNF24, BARD1, SOX17, POU4F1, TTF2, POU3F1, SMARCA1, BRD7, PAWR, EIF2AK2, SRSF1, HOXC10, ATRX, FOXQ1, PIR, NFIA, NOTCH3, FUS, TSC22D3, HDAC1, SP2, FOXA3, ELF4, NFE2L2, EGR4, ZNF382, NONO, FHL2, PIAS1, RB1, CEBPD, GTF3A, DENND4A, NR0B2, SUZ12, PPARGC1A, JUND, RORA, ESR2, MSX2, PHOX2A, XBP1, RORC, VEZF1, E4F1, HOXC9, PHF8, SNIP1, BIN1, MAML1, ZNF143, ERCC2, NCOA1, HOXB13, ELF2, NKX2-1, ATF1, SOX2, RUNX1, EBF3, SP3, EN1, PLAGL2, GATA6, ONECUT2, ANKRD1, SOX4, FOXE1, ETV3, STAT4, RELB, PAX3, NR1H3, ABL1, FOXJ1, DLX5, BPTF, ZNF175, YY1, FOXL2, FOXA1, DDX5, NR1I3, MYF6, CUX1, ERF, JUNB, GLI3, TCF7, APBB1, NR1D1, NFIB, ASH1L, ETS2, NR4A3, HOXD3, HOXA9, KLF12, CREG1, SRCAP, SIN3A, CDX1, ZNF76, ZEB2, CDCA7L, NFE2, PITX1, POU3F2, STAT2, FOXC2, HOXC11, IRF6, HDAC5, PREB, PDCD11, NR2F6, PDX1, SIRT3, PRDM14, HOXB4, ID3, NR2F2, MAL, HOXC8, TCF4, DDB1, EWSR1, TRIP6, PAX8, EAPP, GLI1, XRCC6, GSC, ATF6, POU2F1, NRF1, HEYL, ASXL1, KHSRP, TRIM16, FOXL1, LMO2, GCM2, GATA5, ID4, EED, FIGLA, SEC14L2, TEAD4, BTF3, KLF14, MBD2, MTA2, HMGA1, ERG, TRIM28, ZEB1, IRF4, HTATIP2, KLF1, FOXP2, MSX1, TRPS1, GABPB1, ID1, TFAP2C, RUVBL1, HOXC13, HEY1, TRRAP, NFKB2, SMARCA4, NRIP1, TCF19, HOXA4, ZNF444, RBBP7, MYOD1, ESRRG, VDR, TLX1, NFYC, SMAD2, KLF13, GLI2, ZBTB7A, NAB1, GBX2, POU2AF1, ATF7, NEUROG3, MED23, BARX2, TFAP2A, NFIX, UHRF1, MEF2A, HOXB1, NKX2-5, MDM2, HCFC1, PBX2, SOX5, TFAP4, FOSB, USF2, HMG20B, PTMA, PAX6, SHOX2, TFDP3, CNOT7, CREB3L1, CREB1, DEK, ZNF202, NF1, GTF2A1, LHX2, FUBP3, MXD1, MEIS2, TOP2B, NR1H4, TP63, ELF3, GATA2, NR2C2, HSF1, RFX3, POLR1A, CRTC1, JARID2, DRAP1, MEF2C, TWIST2, ZNF267, MAFG, CTNNBIP1, CTNNB1, CREM, PIAS4, EGF, CITED2, TSG101, ARID3A, MTF1, NUPR1, HOXD9, PA2G4, EOMES, CDX2, DNMT1, MBD1, MLLT3, NPM1, BCL6, RARB, SP7, MDM4, PARP1, DDIT3, SMURF2, HLTF, MXD4, NCOA3, HMGN1, RFX5, WWTR1, TSC22D1, THRB, ZFP36, MYOCD, HHEX, IKZF1, FOXD3, HDAC7, PIAS3, NFATC3, PGR, STAT3, EAF1, KDM2A, MLLT10, HDAC3, SF1, CEBPG, GLIS3, SREBF1, YBX1, SATB2, EVX1, ELK4, OLIG2, SIM2, BRCA2, HMGB2, PER1, ZBTB5, SNAI1, TOB1, EGR3, PKNOX1, TRIM22, KLF16, NR2F1, SOX10, APC, CBFB, SFPQ, HOXA10, KLF3, CRABP2, COP1, KDM4B, HEXIM1, HNF4G, TCF12, ILF3, MCM5, WWP1, KLF11, CTCFL, RB1CC1, COPS5, HSF2, SLA2, DEDD, FOSL1, TAF1, TAF4, ESR1, MLXIPL, NFATC2, FOXF2, CREB3L4, ZFHX3, SIRT2, HAX1, NKX2-2, EGR1, HDGF, ARID5B, MLX, E2F2, NR2E3, CHD8, NR1I2, WT1, ETS1, ISL1, TFCP2, KDM4C, MAX, PAX5, CNOT8, BCL3, HINFP, FOXF1, NFYB, E2F5, CTBP1, SMAD3, ZNF410, ESRRA, BMI1, HBP1, KLF15, CBX7, ZNF224, STAT5A, TIAL1, KLF8, ETV5, HES1, SNAI2, POU5F1, UTF1, PITX3, ATM, IRF7, LIMD1, TRAF6, MECP2, TFEB, HDAC4, THRA, KLF5, NCOA6, SCD5, TBP, USF1, MYBL2, LYL1, HOXB7, CREBBP, TBX5, ELK1, EP300, E2F4, MAZ, GABPA, NANOG, ATOH1, RARA, SIRT1, SLC2A4RG, RXRA, HNF1B, ID2, DR1, ZBTB16, ZNF300, APEX1, STAT1, ZNF423, NPAS3, SOX9, SERTAD1, PAX4, GZF1, GCM1, NFAT5, LMO3, TNFAIP3, GFI1, FLI1, BACH1, HOXA5, MEN1, MYC, ZNF239, TAL1, ATF5, FOSL2, PAX1, HOXD13, CEBPZ, ZNF335, NFRKB, ELL, MYBL1, CBX8, NR0B1, ING2, PER2, SMARCB1, TCF7L2, GATA1, CDC5L, FOS, SALL4, PURA, RBL2, EHMT2, NAB2, MTA3, FOXO1, KMT2C, RBMX, BRIP1, GATA4, SKIL, CBFA2T3, NCOA4, SKI, TF, TGIF1, DNMT3L, PITX2, ZBTB17, HIPK2, HOXA1, PIAS2, LHX3, SPIB, OTX2, PTF1A, GRHL1, CNBP, POU2F2, LMO4, NFKB1, PRDM1, BCL11A, SMG6, CLOCK, NR3C1, CEBPE, EPAS1, SOX11, FOXP3, AIP, DEAF1, BDP1, NFE2L1, PLAGL1, FOXG1, HEY2, CEBPB, CEBPA
